Paper: PMC11705668
Source: Rummagene, which extracts columns of genes from supplementary tables. Genes are given as human symbols even where the study used another organism, and not in the table's order.

Column: 13578_2024_1343_MOESM4_ESM.xlsx-Sheet_1-gene_id; 13578_2024_1343_MOESM4_ESM.xlsx-Sheet_1-gene_short_name
Genes (226): COL5A1, MT-ATP6, SERPINE2, LRP2, FCGR2B, CENPE, RNF128, CENPF, PDGFRA, LATS2, C2orf72, PSG9, KIAA1217, PAPPA2, MT-CO1, TLE5, GNA12, FAM107B, CDH11, PRKG1, TNS4, F13A1, ENPP1, EXOC6, MRC1, ARHGAP11B, RGCC, CALM1, PTPRB, MECOM, MICU3, MYH10, PLCB4, ANXA1, ASPM, RNF150, ATAD2, FLT1, ISYNA1, PDZRN3, KIF11, SLC22A3, CHODL, DNMT1, ZNF554, PDE4D, PSG6, KANK1, BMP7, SLC7A2, EGFL7, IGSF5, ADAM12, F3, F5, LVRN, ADGRG6, CYP19A1, PSG2, DYSF, CTDSP1, OSMR, MET, STEAP4, TENM3, ZEB1, BICD1, PGF, SLC2A11, SPATA13, CD163, ADAMTS6, CENPT, SCN9A, TRPV6, HOPX, POSTN, GLRX, ABCG2, PEG3, AHR, SDC1, SIRAL2, STRA6, SEMA6D, NCAPG, KISS1, SLC13A3, TPPP3, TCHH, FGF13, RASSF6, COL6A1, BUB1B, PLEKHA6, SAT1, LDB2, TICRR, CYP11A1, TBL1X, RBBP6, COBL, COASY, MKI67, HGF, CACHD1, TMEM40, GDPD5, GTSE1, ZNF91, PSG3, PECAM1, MT-CO3, RHOBTB3, LPAR6, NUSAP1, RASSF4, PHYHIPL, SLC38A9, SLCO2B1, DNAH14, TFPI2, TOP2A, KLRD1, PSG11, SLC9A9, PLD5, FLI1, FAM20A, PSG1, RBPJ, SDK1, BMP5, MTMR4, SMC4, PITPNC1, GLDC, ZNF117, ADCY4, SOX5, MT-CO2, GLDN, FGL1, KIF23, CSH2, HPCAL1, EXPH5, STRBP, XAF1, STAB1, DIAPH3, ACVRL1, PRC1, KSR1, DACH1, ATF3, PLIN2, PAPPA, GRAMD2A, SHANK3, NFASC, BRIP1, EBF1, POLQ, FRAS1, ARL15, MEOX2, ISM1, HPGD, GRIP1, INHBA, CREB5, MSI2, SIGLEC1, ISM2, SLC22A11, CACNA2D3, DEPDC1B, RAPGEF5, PAMR1, KNL1, IL12RB2, ZNF83, CSH1, RHOBTB1, PSG4, CKAP2L, DAGLB, MAF, CIT, PLAGL1, ANLN, GPR78, TIMP2, IDO2, IGFBP3, ACOXL, CR1, KIF21A, CROT, AGL, CCSAP, HSD17B1, HPGDS, LGR5, TUSC3, PLTP, ATRNL1, KCNMA1, PSG5, GH2, ARHGEF3, MS4A6A, CSHL1, CD44, TMEM163, COL21A1, TACC2, TRIM25, BMP1, ATP8B4, SPTLC3, CORO6, L1TD1, EFHD1, LYVE1
